Source: Rummagene, which extracts columns of genes from supplementary tables. Genes are given as human symbols even where the study used another organism, and not in the table's order.

Genes (21): CCL14, CCL20, CCL23, CCL8, CD163, CD302, CLEC5A, CXCL10, CXCL2, IL10, IL12A, IL12B, IL15, IL21R, IL6, NOS1AP, NOS3, PTGS2, SPHK1, TLR1, TLR8
Column: 1538127.f4.doc-0-TableS4_Expression_dynamics_of_potential_biomarkers_for_different_macrophage_phenotypes_during_HP-PRRSV_infection_1
Caption: Table S4: expression dynamics of potential biomarkers for different macrophage phenotypes during PRRSV infection  Click here for additional data file

Genes (7): CD163, DPYSL2, GBP1, HPDL, NAAA, PPIA, PRCP
Column: BMRI2018-1538127.nxml--Transcript_name
Caption: One-Step RT-PCR Kit (TIANGEN, Beijing, China). All qRT-PCR primers synthesized by GenePharma (Shanghai, China) (**Table 1**)  Primer used for qRT-PCR validationPRRSV N genePPIAGBP1HPDLDPYSL2PRCPNAAACD163XR_301539.1XR_297549.1TCONS_00048171TCONS_00154605

Genes (43): ABCB9, ACTB, AGA, ARSB, ARSG, ATP6AP1, ATP6V0C, ATP6V0D1, ATP6V0D2, ATP6V1H, C3, CALR, CD36, CLEC7A, CTSA, CTSB, CTSD, CTSH, CTSZ, FCGR1A, GAA, GM2A, HEXA, HEXB, ITGA5, ITGAV, ITGB1, ITGB2, LAMP1, LAPTM4A, LAPTM4B, LAPTM5, LIPA, M6PR, MAN2B1, MSR1, OLR1, PPT1, RAB5A, RAB5C, SORT1, TCIRG1, TLR2
Column: 1538127.f6.doc-0-Abbr
Caption: Table S6: characteristics of the significantly altered genes involved in phagocytosis during PRRSV infection  Click here for additional data file

Genes (12): DUSP4, DUSP6, MAPK1, MAPK14, PIK3CB, PIK3R3, PIK3R5, RAC2, STMN1, TLR1, TLR6, TLR8
Column: 1538127.f2.doc-0-Abbr
Caption: Table S2: characteristics of the significantly altered genes involved in viral recognition and cellular responses during PRRSV infection  Click here for additional data file

Genes (16): BST2, CH25H, EIF2AK2, GBP1, IFIT1, IFIT2, IFIT3, IFIT5, IFITM1, IFITM2, IFITM3, ISG15, ISG20, MX1, TRIM14, TRIM21
Column: 1538127.f3.doc-0-Abbr
Caption: Table S3: expression dynamics of known antiviral genes during PRRSV infection  Click here for additional data file

Paper: PMC5949201
